Paper: PMC11061298 (part 3 of 5)
Source: Rummagene, which extracts columns of genes from supplementary tables. Genes are given as human symbols even where the study used another organism, and not in the table's order.

Column: 41467_2024_47866_MOESM4_ESM.xlsx-21_-_GMP-gene
Genes (315): NIFK, CLEC11A, RSL24D1, XBP1, NPR3, SNRPF, TMEM14C, COMMD6, RPS20, TPT1, ATP5F1A, RPL17, SNRPD2, SPARC, YBX3, RPL4, CTSG, SH3BGRL, UQCRB, GTF3A, RPL11, PLAGL1, RPL6, PTCH2, TOMM20, RPL41, SET, GYPC, UXT, PIK3R1, RPL38, BCAT1, EIF3E, MCM3, LARS1, RSL1D1, COMT, TCEAL4, RPL10, EGR1, RPS2, DPM3, RPS4Y1, PAICS, LRRC75A, OSTC, RPL7A, BTF3, RPL23A, VAMP8, UFC1, RPL5, RPS8, PLAC8, RPL35, HGF, RPL37, EIF3L, AVP, RPL19, SOD1, NRIP1, MRPS33, ARL2, RPS15A, LDHB, PSMA4, CBX3, RPS26, MDK, ESD, PDCD5, PRDX3, SERPING1, ERLIN1, C1QBP, TCEAL8, RPS7, NPM1, CD34, HSP90AB1, NACA, CEBPA, RPS21, NSA2, MEST, EEF1B2, HNRNPA1, C1QTNF4, ATP8B4, CLNS1A, DEK, ATP5F1C, RPL28, EREG, EEF1G, RPL32, CPA3, RAB13, RPL12, RPLP1, EIF1AX, COX7C, RPSA, RPL18A, PSME1, DDT, BST2, SERBP1, YWHAE, EPRS1, SEPTIN11, RPS17, RPS18, RPL31, RPL14, IPO7, MSRB3, CFAP68, NAP1L1, RPL13A, THOC7, DUT, APEX1, PCLAF, RAMP1, RAN, MGST2, RPL10A, RPS3A, KIT, HSP90B1, RPL34, NAALADL1, RPL27A, RPL8, EBPL, MAP7, HSPD1, ERH, RPL36, IGLL1, MNMIP1, ST13, GGCT, RPL3, LAPTM4B, RPLP2, RPS28, ENO1, ATP5PF, TENT5A, HMGN2, RPL24, RPS6, RPS16, RPS27, HMGN1, BANF1, EGFL7, RPL26, HSPA1A, SERPINB6, HOPX, EIF2S2, UQCRH, GNL3, GAPDH, GAR1, COX5A, ANGPT1, RPL7, FAM216A, RPLP0, RPL13, YBX1, H2AZ1, LSM5, CANX, HINT1, RPS3, PYURF, SERPINB1, RPS29, HSPE1, NDUFS4, RPS24, PRSS2, ITM2C, NHP2, FABP5, NPW, PARP1, CYTL1, HMGN3, PRDX1, SUMO2, NDUFAF2, RPL22, EAF2, ATP5MC2, RPS12, NCOA4, IL18, CALR, EID1, OLA1, TOMM6, SSB, TXN, PEBP1, RPS4X, RPL30, ALCAM, NUCB2, RPS14, RPL36A, EIF3H, SELL, GCSH, MGST1, PPIA, BZW2, MRPL33, TFAM, RPS19, RPS5, KIF2A, CEBPZ, KLF10, SPINK2, HSH2D, PTGES3, EEF1A1, RPS15, CFAP97, RPL18, TRMT10C, FKBP3, NME4, FAU, ATP5MC3, GNG11, RBIS, RPL9, RPS27A, IFTAP, ABRACL, HSPB1, SNRPD1, CALHM6, CCND2, MYC, BEX3, RACK1, SNRPE, NCOA7, SRSF5, NME1, RNASE2, PRDX6, DKC1, RPL23, CDCA7, TNFSF13B, NAA38, RPL15, NME2, TBCA, AIF1, IMPDH2, SLC25A5, SF3B6, DPPA4, PROM1, RPS11, NREP, RPS25, MPO, AREG, RPL22L1, RPL37A, ANKRD28, PDIA6, RPS13, FLT3, TAOK3, HMGN5, HMGA1, RANBP1, MZT2B, FBL, SPART, IFITM3, ZFP36L2, NUCLEOLIN, SNX3, COXFA4, DNPH1, CCT4, CRYGD, RPL39, IGFBP7, CAT, RPL27, RPL21, SMIM24, NDUFC1, PRSS57, RPL35A, RPS23, RPS9, PA2G4, RPL29, RPS10

Column: 41467_2024_47866_MOESM4_ESM.xlsx-22_-_Mono-gene
Genes (677): TLR4, PLXDC2, S100A11, QKI, TK2, YWHAB, LTF, GRB2, VEGFA, UNC93B1, GRN, SGK1, FYB1, DAPP1, SH3BP5, RASSF2, ZNF516, ARID3A, PLCB2, ATP6V0D1, VCL, HEXB, ATG7, USP3, EVI5, APOBR, MT-ND5, HLA-DPA1, ANXA4, BLOC1S1, NACC2, CD163, PRR13, NPC2, GPM6A, MBOAT7, EMB, TPM3, CTSB, ANKRD13D, SLC25A6, WARS1, LPGAT1, FGR, MT-ATP8, LYN, ARRB2, S100A9, SKAP2, CD36, SDCBP, TNFSF13B, ACTR2, FCER1G, VIM, IQGAP1, RAB31, KIAA0930, TNFSF13, REEP5, PECAM1, ATP6AP1, FPR1, SLC36A4, PADI4, ENO1, RHOB, C11orf21, HSBP1, CCR1, HIF1A, DOCK5, CMTM6, CTSS, ARL8A, VCAN, HOOK3, SLC43A2, TNFSF10, SULF2, DDX21, GPAT3, CYBB, CST3, BACH1, SSR1, CD55, TMBIM6, NADK, SLC15A3, TIMP1, SLC24A4, SLC25A24, CPPED1, GABARAPL1, CYTIP, FTL, RALB, ATP6V0B, RASSF4, PLEK, C9orf72, VNN2, LITAF, ATP2B1, SERPINB1, SH3BGRL, CR1, SNX10, ASAH1, LAPTM5, NAGA, TMBIM4, NRGN, RNASEK, PICALM, CSGALNACT2, S100A4, ALDH2, CTSZ, METRNL, MAP3K1, ARHGAP30, MYL12B, TLN1, RASSF3, RAB27A, LILRB2, MBD2, SLC2A3, LCP1, AHNAK, POR, STXBP2, ATG3, KYNU, FCGRT, CPEB4, HCLS1, MX2, GAS7, PDXK, ACTR3, PGD, MT-ND2, IL6R, RILPL2, RBMS1, UBXN11, MAFB, TALDO1, PPT1, STK17B, MCL1, OTULINL, MXD1, IL10RB, DHRS7, IL17RA, SH3BP2, LYST, ALOX5AP, CREG1, MS4A7, ITGB2, CNPY3, BST2, PRAM1, TGFB1, HNMT, PIP4P2, UQCRB, MT-ND4, TPT1, NCF1, RHOA, S100A6, HSD17B11, PFDN5, B4GALT5, HIGD2A, SERPINB2, GNS, PTPRJ, VMP1, ZBED11, EIF4EBP2, AHR, RAB32, LRRFIP1, SH3BGRL3, EVI2A, CCR2, KDM7A, SERP1, MAFG, SNX17, EMILIN2, MPO, GLRX, ZFYVE16, TMEM205, ZFP36, ZFAND5, NPTN, CAST, JAML, TMT1A, LILRB4, SLC7A7, EIF4E3, SLC75A1, AGFG1, MRPL33, MSRB1, TMEM154, FGD4, ZYX, CORO1C, HLA-B, TFEC, MCEMP1, MT-CYB, PRKCD, ABHD5, NLRP1, NOTCH2, LRP1, MT-CO2, LRRC25, CD53, DNAJC3, RNF130, MT-ND1, GPCPD1, LILRA2, THEMIS2, PKM, SERPINB10, KCNE3, CTBS, PLAUR, CAP1, S100A10, PLXNB2, ITGAX, CDA, GM2A, SERPINB8, HBEGF, MPHOSPH6, CALM1, WAS, NCOA4, CARD16, CANX, CDC50A, RAC1, UBE2D1, ANXA1, POU2F2, FTH1, JUNB, CYRIB, ENTPD1, F5, CAT, CAPN2, COTL1, ATP5PD, AIF1, SLA, NHSL2, SERPINA1, IL10RA, NAMPT, VASP, RGS2, IGSF6, ICAM3, SNX27, FLNA, ARPC5, CORO1A, CSF2RA, TNFAIP2, CRYBG3, GSN, MYD88, TMEM170B, LGALS1, ZNF385A, ANXA7, CSTA, RNASET2, CAPZA1, CD302, SPI1, RHOU, PSTPIP2, PILRA, LYZ, STX11, AGTRAP, ADISSP, CD33, CEBPD, BRI3, RNF13, RAB10, SAT1, RAB7A, SCPEP1, CD74, PSAP, RNF166, NABP1, FNDC3B, SH3KBP1, ATG16L2, MYL12A, TET2, RHOG, FRY, PDIA3, BASP1, FCN1, FLOT2, RBPJ, ZEB2, FKBP15, CPD, SNX3, HLA-DRB1, PDCD6IP, PLP2, MANBA, TMED5, MT-ND4L, CD48, CTDSP1, HADHA, ACSL4, ARHGAP26, MSN, PRKAG2, SRGN, KIF13A, PAK1, OSBPL11, SPECC1, RETN, MT-ND6, TANK, TMEM71, CYBA, FES, HLA-DRA, CLEC7A, GCA, CFD, IFI30, LRRK2, RNASE2, TES, IFNGR2, OGFRL1, PARP8, FAM107B, IL13RA1, DENND10, PPIF, RAB5IF, GLIPR1, ZNF106, FBXL5, M6PR, ATP6AP2, MARCKS, CDV3, ARPC4, KCTD12, AOAH, LAMTOR4, ADCY7, TNFRSF1B, LPCAT2, FUCA2, TKT, OSTF1, CD44, APLP2, TOB1, PABPC1, FXYD5, C19orf38, PTPN6, ATP5MJ, CSF3R, SHTN1, RELT, AKIRIN2, NAGK, AP5B1, HRH2, ATP5F1E, RFLNB, LILRB3, GASK1B, CD164, LILRA5, BTG1, NICOL1, HIPK2, SOAT1, DPYSL2, LYPLA1, SSR3, MGST1, ACSL1, SCP2, DUSP6, MAP2K3, SAMSN1, DAZAP2, CTSA, ANXA2, RARA, MPEG1, NFAM1, LAMTOR1, DUSP1, PGAM1, AZU1, ATP6V0C, APAF1, QPCT, CD93, FAM120A, PABPC4, SQOR, SLC16A3, CCNY, RNASE6, RAP1A, CAPNS1, COPB2, PTPRC, PCMT1, CD14, GSR, PTGS2, TPP1, RAP2B, TYROBP, B2M, PPP1R9B, PCBP1, RHOQ, ATP6V1A, SELL, LMO4, TSPO, LY86, CD300LF, PGK1, SPOPL, ANXA6, EIF3L, GPR183, NAIP, GABARAP, LTA4H, SLC71A2, CPVL, MTF1, MYO1F, BPI, CREB5, ARPC3, CLEC4A, LACTB, IVNS1ABP, PREX1, SLC11A1, VSIR, PTAFR, CHP1, TYMP, FOS, MAPKAPK3, TIMP2, MAP3K2, CLEC12A, RPL23, GLIPR2, PTPN18, RGS19, LSP1, HCK, ID2, RAB11FIP1, ARL8B, CAPZA2, SIRPA, TBXAS1, CCPG1, PRNP, SAMHD1, HIPK3, JAK2, CRTAP, TMX4, GNAI2, GYG1, SLC8A1, SLC44A1, MT-ND3, SNX18, ROGDI, CYB5R4, RXRA, MAN2B1, NCF4, FCGR2A, RP2, NFKBIA, RAB3D, MYH9, DPYD, IRS2, DMXL2, MT-CO1, ALOX5, IRF2BP2, OAZ1, ATP6V1B2, SYK, CD63, PLEC, HCST, SIRPB1, TMEM33, KLF4, RPS6KA1, CD300E, STAT6, PLSCR1, BNIP2, GAPT, CD68, SCO2, RNH1, SPG21, CTSH, BLVRB, TMSB4X, AP1S2, RBM47, MYADM, NFIL3, ZSWIM6, CDC42, MFSD1, CFP, FBP1, RAB2A, CDC42EP3, THBS1, PHACTR2, PYCARD, LST1, DEFA3, EREG, MCTP1, RTN3, ITM2B, HLA-DMB, TMEM167A, LGALS3, ATP6V0E1, RPS13, C1orf162, CCDC69, METTL9, C5AR1, LAMP2, MEGF9, ACER3, ADA2, RNPEP, ADAM15, SCIMP, TGFBI, PLBD1, HLA-A, PPM1M, PNPLA8, FGL2, TLR2, PSTPIP1, LAPTM4A, RIN3, S100A12, IFNGR1, MT-ATP6, EFHD2, ITGAM, PRKAR1A, SEC11A, SPTSSA, CD4, GDI2, CKAP4, NCF2, GSTO1, BCL2A1, STMP1, FOSL2, PTPN12, MGAT1, MT-CO3, EVI2B, RGS18, SH2B3, HLX, TRIB1, AGO4, NR4A2, MS4A6A, MNDA, BCL6, CTNNB1, ANXA5, HACD4, ATP11A, SULT1A1, CSTB, RASGRP4, CTSD, BST1, NLRP3, RPL7, RAB8B, STK4, GPSM3, CTNNA1, HEBP2, AGTPBP1, ACTB, STAB1, SEMA4A, PYGL, WDFY3, OSCAR, IRAK3, ANPEP, PRELID1, CD86, CEBPB, PTPRE, TTYH3, TMSB10, CASP1, RIPK2, TM9SF2, MARCHF1, S100A8, SLCO3A1, CD1D, LIMS1, NFKBIZ, TREM1, CES1, ARPC1B, IPCEF1, CFLAR

Column: 41467_2024_47866_MOESM4_ESM.xlsx-23_-_T-cells-gene
Genes (349): OCIAD2, CD2, RPLP2, RPL12, BCL11B, ARL4C, RGS1, CCND2, RPS5, RPS24, RPS26, RPL13, FYB1, AQP3, PDE4B, SLFN5, EEF1G, CD28, CD247, PDCD4, MT-CO3, ADD3, PIM2, TRAF3IP3, ZFP36L2, CD48, HLA-A, TOMM7, RPL34, RPL13A, GBP2, RPS21, CDC42SE2, CD55, RESF1, ITM2B, CYTIP, RGCC, RPL27, LIME1, CD226, CD6, PRKCA, COX7A2, RPL36, NBDY, CALM1, C19orf53, AHNAK, RPL37A, ICAM3, NSMCE3, NDFIP1, NCK2, RPS25, CCSER2, TENT5C, SPCS1, RPL23A, RPL10, RPL36AL, PABPC1, SAMD3, RPS28, RPL41, MDFIC, SARAF, CD3G, P2RY10, AP3M2, CD4, CD69, RGS10, SEPTIN9, RPL23, TXK, SOD1, MAF, FCMR, RPS15, SLC25A6, RPL21, MT-CYB, ISG15, EEF1B2, RPS23, BIRC3, TMEM156, RPS19, PTGER2, ITK, GPR183, RPL37, TC2N, CAMK4, RBL2, TRAT1, IFITM1, CNN2, PNRC1, RASA3, TTC39C, TNFRSF14, RPL10A, SBDS, LEPROTL1, SUN2, ERN1, ETS1, LDHB, SYNE2, AAK1, LTB, RPL11, RPS18, HLA-E, TNFAIP3, PLAAT4, SAMSN1, MYL12B, FLT3LG, TNFRSF25, LDLRAP1, STK17B, TRABD2A, PTPRC, S100A4, OPTN, RPS12, RPL30, RPS15A, RPL17, EEF1A1, KLF2, INPP4B, MT-ND3, RNF125, RPL35, ATM, ARHGAP15, RPL14, RPL3, FAU, EIF1, GIMAP7, RASGRP1, EEF1D, PCED1B, GATA3, HSPA8, PLSCR3, FAM13A, EIF3G, CYTH1, RPS14, EIF3K, CDC42SE1, CORO1A, RPLP0, MAML2, UPP1, SELL, STMN3, OST4, RPL35A, CHCHD10, RPS7, HLA-B, CEMIP2, IL16, CDC14A, MCUB, HLA-F, TMA7, NCOR2, STK17A, GPSM3, NME2, CXCR4, TAGAP, ATP5MG, CD7, GIMAP2, MZT2B, TXNIP, IL4R, RPS27, UQCRB, UXT, RPL29, RPS6, CRIP1, STK4, PPDPF, RPL19, RPS8, OXNAD1, SKAP1, NOSIP, ACAP1, RBIS, BCL2, EIF3H, RPL31, NDUFA12, RPL4, CORO1B, NR4A2, CIB1, HCST, RPS16, IL10RA, RPL22, MT2A, ANXA1, RPS2, RPL8, BCL9L, HIGD2A, RPL7, CFAP97, RPS20, RPS3A, UBALD2, RPS9, ZNF331, SELPLG, PPP2R5C, RWDD1, RPS4Y1, GSTK1, TMEM123, RPL36A, IFITM2, LIMD2, TSC22D3, TPT1, STAT4, RPL18, CD27, RPLP1, EVL, THEM4, NOP53, UBA52, PDE4D, RPS27A, BTF3, EIF3E, MTFP1, BIN1, CDC25B, NPM1, RPS17, TCF7, TOB1, COMMD6, APRT, TESPA1, S100A10, SELENOK, RACK1, B2M, SSR2, TMSB4X, MGAT4A, RPL28, ZFP36, RPS13, RPL18A, IL32, TIMP1, TMSB10, HINT1, EEIG1, ATP5F1E, ISG20, PIK3IP1, TNIK, IL7R, CRYBG1, RPL39, CD52, RPL9, S1PR1, LY6E, ITGB1, SPOCK2, RPS29, ARHGAP45, RPS10, RIPOR2, RPL6, RPL15, GIMAP5, UBE2D2, SLC2A3, SOCS3, MYL12A, EDF1, RPL38, RPS3, RPL7A, RPS4X, HLA-C, DDIT4, CD3E, PRMT2, TRADD, ARID5B, NACA, BTG1, GIMAP1, GPR171, RPL27A, GIMAP4, DNAJB1, TNFAIP8, TLE5, GPRIN3, RPSA, DGKA, CCR7, FXYD5, RPL5, ARL6IP5, PIM1, ICOS, YPEL5, FAM107B, CREM, BCAS2, RPL32, PFDN5, RORA, PSMB9, CYLD, JUNB, ATP6V0E1, EML4, MT-ATP6, MICOS10, ITGA6, RPL26, RPL24, S1PR4, COX7C, CD5, RCAN3

Column: 41467_2024_47866_MOESM4_ESM.xlsx-24_-_T-ALL-gene
Genes (404): CALR, SUMO2, TUBA1A, MAL, PGM2L1, SRP9, SLC25A36, TMPO, FKBP11, HMGN1, SRP14, ZAP70, ITPRID2, TRA2A, STMN1, MLLT11, ZNF521, C12orf75, IGFBP5, SERTAD2, SCAI, LRP12, CDK2AP1, HSP90B1, CKS1B, STAM, KRR1, SEC61B, PEX5L, LSM3, MANF, FHIP2A, CHEK1, KDM1A, AZIN1, HMGB3, DNAJC9, SCD, C5orf24, CELF1, NUCKS1, MYEF2, PCDH10, CD99, FADS1, PGGHG, CCDC34, MAD2L1, ANP32B, SNRPC, DDB1, TYMS, LSM2, PIGA, ATP5MK, HHIP, SEPTIN6, HMGCS1, NECAP1, COX5A, PDIA6, RBM4, BSDC1, CMC2, CANX, HNRNPD, CENPW, SUB1, CELF2, PALM2AKAP2, HMGB1, ZNF445, SMC2, RORB, RTL6, ZNF385D, HNRNPK, SPCS3, PTTG1IP, TXNRD1, HNRNPR, DERL3, CPT1A, SEC11C, H3-3B, ITGA4, GCSAML, LCP2, CD3E, MFHAS1, ERGIC1, LEF1, SIX6, RAD51AP1, UBE2T, HNRNPA1, JUN, LBR, CTCF, CMIP, SNRPB2, DNAJB6, TRIM24, HNRNPA0, TSPAN7, VASH2, DAD1, BEX1, ARHGDIB, EZH2, H3C2, SLC5A3, EIF4E, PLIN2, SGO2, INSIG1, CKAP2L, ACADM, SSBP3, SMPD4, HMGN2, BIRC5, COX7C, AMD1, NAP1L1, KPNA2, CD3D, HDIP1, TFPI, TSHR, SEC31A, GNAS, HNRNPC, SSR4, NCOR2, COX6A1, SPCS2, ATP2C1, SKP1, RNF130, UQCRFS1, TBL1XR1, ATP5MC3, BANF1, DSTN, YBX1, DNAJB11, MAPK6, CENPU, YWHAQ, SRSF3, CALU, SLIT1, STAT5A, H4C3, IDH2, ARMCX3, PPA1, RAD21, CREB3L3, NET1, ELOVL5, HERPUD1, GLO1, GPR174, YY1, ATP2A3, KIF5B, FUS, ATP5PF, CHI3L2, RHOH, SUMO3, TUBB, RHOA, RFWD3, TCP1, PDE3B, ITGAE, HNRNPH3, LDLR, DHFR, SUZ12, KRAS, CCNL1, SRSF11, BEX3, OCIAD2, HYOU1, CDK2AP2, YTHDF2, ATAD2, DDX39A, GATA3, GLUL, UBB, POLR2B, ARL6IP1, CDCA8, GTF3C5, HPGD, DUT, HDGF, HSPA5, FDFT1, LDHB, BMI1, FAM117A, SUMO1, DENND2D, PLPP5, UBQLN1, CD47, PSMA7, ACVR2B, PTMA, H3-3A, PCLAF, SET, MCM4, PRC1, EXOC6, EIF1AX, TMEM123, TMED2, IP6K2, IKZF2, PPP2CA, ZNRF1, GRAP2, ECT2, STT3B, SOX4, CKS2, KIF22, DHX9, MSL2, SLC38A2, RANBP1, JUND, PCBP1, PPP1CC, VAT1, TTC3, CDK6, LAT, RTN4, SNRPF, CBX1, COX7B, SRSF7, NONO, ANP32E, ANKRD28, GMNN, CAMK4, PTP4A2, YWHAG, PPM1A, MZT1, PPIB, RPN2, SMARCC1, TMEM258, SKA3, CENPL, CLSPN, CENPF, COXFA4, HNRNPH1, H2AZ1, CCT2, YWHAE, HINT1, CALM2, ILF2, PCNA, HEXIM1, CYCS, LMO2, CCNA2, STARD4, ATP5F1B, FDPS, JPT1, NDUFB6, EZR, NUP50, EIF4G2, CTBP1, NASP, PTGES3, TMBIM6, MYL6, SELENOW, SH2D1A, NUDT21, LDHA, FBXO5, NCK1, MYO7B, LSM4, MED12L, PSMD11, TESPA1, SEC61G, CEP70, WNK1, JARID2, B3GNT2, SLIRP, SSR3, IL32, SMC4, EPHB6, CSDE1, KANSL1, LCK, NUSAP1, PABPN1, CD28, HDAC2, TNFAIP8, PCBP2, NUCB2, RBBP4, TMSB15A, DTL, CCND3, PSMB2, SMC3, CCNI, TOX, RPA3, MLEC, SRSF2, CBX3, MARCKSL1, KLF6, NDST3, CHCHD2, NKX3-1, KIF20B, SNRPE, TRAM1, TXN, HP1BP3, MAZ, SLC39A8, HACD1, HSP90AA1, IL2RG, GNAQ, H2AZ2, SNRPD1, TUBA1B, TRA2B, PUM1, MSN, GNA15, RUNX1, ETS1, COPS3, HMGB2, PRKCQ, HNRNPM, PDIA4, RHOB, DLG1, ALYREF, PSMA6, HNRNPAB, TMED8, ARHGAP32, PPIA, PIK3R3, KNL1, PTTG1, IFT25, ITM2A, PA2G4, CD3G, ZBTB16, UBE2C, BTG3, CXADR, HSPA8, COX6C, PDZD8, SERINC5, PRRC1, TRIM28, KHDRBS1, STAT5B, ZBTB10, PSMA4, BCL11B, ACTG1, RRM1, MZB1, CDT1, FUT8, RNF168, TCF7

Column: 41467_2024_47866_MOESM4_ESM.xlsx-25_-_Neutrophils-gene
Genes (525): USP8, CYTH4, PLCB2, SYAP1, CCNL1, GLIPR1, ANXA1, STXBP2, ATP2B1, UBE2D3, SOS2, CEBPB, FOXO3, KDM7A, MTMR6, LYST, AFF4, PTPRC, SH3BP2, FAM120A, MYADM, MAPK1, ARFGEF1, PCF11, ULK1, BRAF, DOK3, PSEN1, ATP1A1, FAR1, MED13L, PICALM, NCF4, RAB11FIP1, ZNF207, MTCH1, JAK2, DUSP6, FPR1, SOD2, IFI30, RASGEF1B, FAM91A1, RNF24, SNX13, CEP170, PRKAG2, ARHGAP30, AKNA, SCO2, MT-ND2, FCAR, ASAP1, GNAQ, IFNGR2, TLR4, CUL3, RAB1A, RAB8B, CPD, DDX21, TUT7, HIPK2, JAML, CLK1, ADAM8, MT-ND4, RBM47, IGF2R, RNF149, VPS53, NCF2, SPG11, APAF1, WASHC4, WSB1, LYN, AAK1, DOCK5, FAM107B, SAMD8, SLCO3A1, MT-ND5, LCP2, AHNAK, FYN, RCOR1, PSTPIP2, HNRNPL, SH3BP5, MANBA, DAPP1, TRIB1, ATAD2B, CDC42EP3, MS4A6A, TRAF3IP3, ADAM17, PTGS2, NCKAP1L, BCL6, GABBR1, NOTCH2, ABHD5, NAMPT, MIDN, CSF2RA, GABARAPL1, CTNNB1, KLF6, USP15, POU2F2, USP4, PARP14, TMEM170B, PRPF38B, ARL8B, IL10RA, NAIP, EP300, TYMP, RAB27A, YTHDF3, PPIF, TLR2, GPM6A, REL, PLSCR1, GSAP, CYB5R4, TRPS1, STX7, NFKBID, KDM6B, ATXN7, ITGAX, SP3, CSGALNACT2, HLA-DQB1, AHR, CTDSP1, ZEB2, NLRP1, RBMS1, PHIP, ASAH1, ATG16L2, HBP1, DDX3X, SF3B1, UBR2, ZSWIM6, TRIM22, MT-CO3, NUMB, PPP1R12A, IFRD1, EFHD2, TRIP12, CSNK1A1, TET3, APOBR, HGSNAT, MAP2K3, BAZ2B, HIPK3, CD58, BCLAF1, ALPK1, MT-ND3, JMJD1C, EMB, ACSL1, CHD2, ATM, NR3C1, SAMD4B, SYNE1, CCPG1, FOS, IVNS1ABP, LPGAT1, CYRIB, LPP, SEC22B, FNDC3B, CD46, CLEC12A, VAPA, ARRB2, ATP6V1B2, IL17RA, XRN1, USP16, ATP13A3, RB1CC1, VIM, CD164, RAP2B, ACAP2, NBEAL2, DOCK8, DMXL2, ITSN2, VCL, VASP, TES, ADPGK, LILRB3, NFAT5, SLC36A4, KCTD12, NCOA2, MCTP1, ZFAND6, EHBP1L1, FBXW7, NR4A2, GPCPD1, DENND4A, PCNX1, SIPA1L1, CREBRF, CACUL1, PTPRE, QKI, NAGK, PREX1, AP1S2, RASSF2, MAFG, CYTH1, IQGAP1, PJA2, ZNF394, HLA-DMB, CBX6, BIRC6, TNFAIP2, NCF1, ZFP36L1, THEMIS2, MON2, SGK1, CSNK1D, MALT1, AKAP13, PLEK, SKIL, SKAP2, CYLD, EIF5, ATP11B, PABPC1, SLC24A4, SOAT1, ZBTB7A, SMCHD1, NUP98, LILRB2, MARCHF1, RNF166, MYO1F, TMEM154, RBPJ, CPEB4, STX3, PLXDC2, SETX, LRRK2, RBM23, CYBB, DSE, CYP4F3, USP3, ROCK1, RBM39, MAP3K1, MNDA, ZNF800, PPP1CB, BOD1L1, ACTN1, FOSB, PRAM1, FGD4, SRGN, STK4, NFKBIZ, CSF3R, RIOK3, DUSP1, CAPZA1, OGA, C9orf72, ZNF791, ZBTB43, LRRFIP1, CTBP2, RAP1B, SCAF11, EML4, ANPEP, STK17B, CERT1, NUFIP2, GCA, SBF2, ENTPD1, ARHGAP26, VPS13C, SDCBP, YIPF4, SLC8A1, PELI1, RGS2, DDX60L, RASSF5, WDR26, ARPC2, RSRP1, SLC11A1, TREM1, KMT2C, WDFY2, NCOA3, ADGRE5, SCLT1, PNPLA8, CREB5, APLP2, RC3H1, IQSEC1, SP100, CKAP4, CD55, FOSL2, HERPUD1, ETF1, LTF, ITGAM, CELF1, SPATA13, MTMR3, VPS35, SLC25A37, SAMSN1, SLA, UBE2W, HNRNPA2B1, SLC2A3, MAPK14, SLC12A6, FGR, TLE4, PRKCB, PPP3CA, DENND3, TACC1, TANK, CAST, RIPOR2, SPI1, ATP11A, SCFD1, MCL1, FYB1, OGFRL1, TRIM38, NEMF, IFNGR1, LACTB, FBXL5, WDFY3, BACH1, PNPLA2, VPS13B, CHD1, PIAS1, BRD10, PLXNC1, ANKRD13D, MT-ND1, TNFRSF14, KIF1B, CYTIP, NADK, CTSZ, MT-ATP8, DYNC1LI2, RGS18, RTN4, APOBEC3A, FNIP1, MPEG1, ELF2, MYO9B, ADCY7, LTA4H, PKN2, RBM5, TNFRSF1B, TFEC, EIF4A1, CCDC88B, PLAUR, GNAI3, CD300E, PFKFB3, BPI, SLC43A2, MYO15B, FMNL1, BLTP1, NFKBIA, SAMHD1, MT-CYB, AOAH, ANKRD44, CFLAR, AP1G1, HLA-E, HECA, MBP, LRRFIP2, RESF1, ZFP36, FRY, SERINC1, ACTR3, NPIPB5, PARP8, IL6R, ANXA5, RELT, CD36, ATXN1, ALOX5, PHF20L1, N4BP2L2, RXRA, ARHGAP45, PTK2B, LITAF, TMED5, CCNH, HCK, CTBS, AGFG1, CMTM6, CD44, CLINT1, FCN1, IRAK3, SPOPL, SAT1, ACER3, VCAN, PYGL, MT-CO1, STAT6, DPYD, MAP3K2, RLIM, AGTPBP1, PSAP, ANKRD12, CWC25, SLMAP, CLIP1, GK5, STK10, SLC6A6, MX2, ZFC3H1, RNF213, PADI4, KLF7, CCDC144A, BTG1, CTSB, ZFAND5, RHOQ, MSL3, RAF1, FAM133B, PHC3, OGT, SORL1, POLK, MAP3K8, CD93, ZMYM6, MYO5A, USP32, DAZAP2, TET2, NABP1, MFSD1, PHACTR1, SULF2, ZNF655, ZNF516, MT-ND6, ABI1, HYCC2, ZZEF1, TUG1, ZFYVE16, SPAG9, OSCAR, NPEPPS, ANXA2, DEFA3, MEGF9, TRIM8, INPP5D, CCNDBP1, DDX5, VMP1, TCF25, CLEC7A, MXD1, CELF2, HIF1A

Column: 41467_2024_47866_MOESM4_ESM.xlsx-26_-_MoDCsPrec-gene
Genes (920): HNRNPA3, TRRAP, SEL1L3, TASOR, THADA, RPGR, HECTD1, FBXO22, PPP2R5C, DST, AGO3, MBD5, PHKB, HNRNPA2B1, G2E3, ARID3A, ATG12, BTK, MIA3, OPA1, MDM4, RUNX2, RBM41, TRIM22, CD46, ARIH1, UBE2K, SKAP2, PAFAH1B1, GON4L, CCDC14, DYNC1H1, MED13L, UBE3A, BDP1, TNRC6A, ERCC5, N4BP2, SEC31A, RAB11FIP1, FRYL, UBE2W, JAK2, TLK1, CCDC18, IKZF1, BTBD7, ARK2N, CLN8, PILRB, SYK, FYB1, CEP78, PDE7A, CDC40, NHLRC2, CENPK, PAPOLA, ICE2, ZNF148, VPS53, DHTKD1, QKI, TNRC6B, ZNF655, CSNK2A1, FNBP4, SRSF1, MBP, ATAD5, CLASP2, NR2C1, TRIP11, RAPGEF2, CDK11A, MED17, RNF115, CEP152, ZMYM2, ANKHD1, MANBA, CD44, MGA, AQR, RANBP2, TRPM7, VPS13B, CORO1C, BLTP1, ADD3, NNT, PUM3, NCAPD3, RSRP1, NREP, AUTS2, NOL8, ZNF451, SP100, TAOK3, ZNF254, INPP4A, ATP13A3, DENND1B, SYNRG, CYBB, SLC35F5, MRE11, WDFY2, RBM25, CCDC144A, GPBP1L1, CBX6, PRKCB, STAG1, RICTOR, CLK4, CCDC69, BBX, RIF1, KNTC1, STK17B, MYSM1, PCM1, COLGALT1, RREB1, ZNF117, ZNF292, E2F7, ARHGAP25, SMG7, ME2, SKIC3, MAT2A, GIT2, GAPT, UBR2, UVRAG, RNASET2, DNM1L, BCLAF1, PCF11, CHST12, ZNF800, MOB1B, GCC2, CBFA2T3, YIPF4, VPS36, SLC33A1, ASH1L, PLD4, MED13, PLCG2, CEP290, GLG1, PAXBP1, RFX3, SNX13, FLNB, TET2, MCOLN2, AFF3, BRCA2, SP3, UBR5, PLXNB2, EML4, PPP1R12A, KMT5B, MT-ATP6, ZNF33A, RBM26, SLC15A2, SCAF4, ARHGAP5, SACM1L, ZNF37A, LDLRAD4, RABGGTB, RTTN, NHLRC3, TARDBP, RPAP3, IRF8, ITSN2, CEPT1, STIM2, ERCC6L2, SLC30A7, MT-CO1, INPP5D, ARHGAP17, LIMD1, CREBBP, TTC3, DDX17, SPECC1, KANSL1, CHFR, KRABD5, FAM111B, RAB3GAP2, PRR14L, ATF7IP, USP24, OTULIN, DDX11, ZEB2, ATP11B, AP1G1, VAV3, KPNA5, SCFD1, MT-CO2, CEP57, WDR11, ARID2, TSLIG3B, TMEM165, ARFGEF1, IDH3A, PTPN1, TCF25, ZNF518A, CHD9, ADK, RSF1, UBE3C, ZBTB10, SLC7A6OS, ANKRD13D, PLAGL1, PPM1K, DGKZ, BTAF1, SRSF4, SPG11, ANKRD12, HERC2, INO80D, CIP2A, LAIR1, ZZEF1, PIBF1, UBA6, SLC9A7, ANKIB1, STX7, SFT2D2, ZBTB1, USP8, TMEM168, NCBP3, CEP170, PDS5A, GRSF1, RLIM, TAOK1, SPIB, CDK5RAP2, MPEG1, GGA2, CIITA, NPC1, PCNX4, ZBTB20, SRSF10, NUP210, ZNF207, FCHSD2, AKAP9, CCNL1, DNAJB14, RALGAPA1, RCOR3, RALGAPA2, DDX39B, RERE, DHX36, MKI67, NAA15, PTCD3, IRF2BP2, CBLB, ROCK1, FKBP5, BRWD1, SLC4A7, MT-CYB, KDM5D, MACROH2A1, GLS, MPHOSPH9, CEP295, WDFY4, RRBP1, TMEM63A, WAPL, IBTK, UTRN, CARD8, TRABD, ASCC3, ARHGAP11A, MYLK, APC, WRN, CHML, KATNBL1, MARCHF7, RBM4, MIDEAS, ZNF609, NRDC, FAR1, HLA-DMB, AKAP11, SCN9A, CDK13, CALCOCO2, AHI1, GOLGB1, ATRX, PHF14, ATOSA, ULK1, LNPEP, TFRC, AHNAK, SMG1, RABGAP1, PIAS1, CEP135, NOTCH1, NCOA3, WDR33, SETD5, CLCN5, JMJD1C, USP34, CLTC, RSRC1, ZNF141, ZNF107, USP47, MYO5A, CTSC, ZBED5, LRRC37A2, LRCH3, BICD1, BOD1L1, ZNF644, SEMA4D, RBM5, PTAR1, ZNF66, GEN1, CD47, HEATR5B, TENT2, BAZ2B, STX16, SLC39A10, MAP3K4, TCERG1, HDAC9, BRCA1, CLK1, ABI2, MAN2B1, PHC3, COBLL1, PIK3C2A, CD2AP, RASGEF1B, ZRANB2, SREK1, UTY, ZNF407, VPS13D, PHF20L1, PCNX1, INTS6, ORC6, EPS15, NIBAN3, HERPUD1, MYO9A, MMS22L, HIVEP1, MED23, TRDMT1, KRR1, ANKRD36B, ANKLE2, AKNA, PTEN, ZMYM6, CUL5, MTREX, SUZ12, ARHGAP15, EZH1, PIAS2, IFNAR2, ERCC1, FNDC3A, TRIM38, NFAT5, MAP3K1, TTC17, EIF4A3, MON2, ZNF431, DMXL1, PHYKPL, ZGRF1, SMC6, CLEC12A, DDHD1, ZEB1, PUM2, TMEM131, CELF1, CEP43, XPO1, PRPF38B, ZNF43, ARHGAP4, FUS, SEC61A2, LARP4B, GAB3, PTBP2, DAPP1, SETBP1, PREX1, MAP3K2, USP4, TMEM259, CWF19L2, POLG, BUB1B, EPM2AIP1, DYRK1A, NFKBIZ, EXOC1, ERC1, NKTR, HNRNPU, ITPR1, ZNF714, NUP160, PAN3, QSER1, ELF2, RIPOR2, FANCI, UHRF2, SLC60A2, SMC5, SUGP2, BLTP2, ETNK1, CEP350, CCDC50, NSD2, CPSF6, PKN2, NR3C1, FAM13B, EPC1, DBNL, HERC1, ANKRD11, SECISBP2, NGLY1, LENG8, LCOR, GPBP1, TUT4, CYTH4, EWSR1, INTS1, ARL17B, NFATC2IP, ANGEL2, ZNF519, SCARB2, PPWD1, CTSB, ZNF638, CCDC88A, MT-ND5, SACS, EMB, MAP4K4, MSH3, CD36, OGT, ILF3, KDM5A, LPIN1, KIF20B, DERL3, BARD1, MIA2, CNOT2, TTC21B, CEP192, ITPR2, SHOC2, SMIM7, HTT, PDS5B, CPLANE1, TAF1D, N4BP2L2, NCBP1, LYN, PRMT7, PIK3C3, KMT2C, SCAF11, JAML, VPS13C, CREB1, SEPTIN2, CLSPN, HIBCH, AVL9, HERC4, AP3B1, BPTF, ACSL3, ZMYM4, ANKRD44, RELCH, RNASEH2B, RPAP2, WEE1, CREB3L2, TCF4, CCDC186, TRIM44, PIGN, LUC7L, RPS6KA3, VTI1A, NFKBID, ZNF587, TUBGCP3, ZNF506, GOLGA4, CCP110, TMED5, NFX1, PNISR, NAA25, ZNF124, CNDP2, YAF2, ESCO1, WDR76, CKAP5, NRDE2, SH2B3, CTPS1, OXR1, SPG7, HELLS, ADCY7, RNF149, STRBP, HNRNPH1, PHACTR1, RABGAP1L, BRD10, CD164, SFPQ, TM2D1, SFMBT2, CACUL1, RUBCNL, APPL1, GGNBP2, MARCHF1, REV3L, OSGEP, SON, SRSF7, ATP9B, HDAC8, RBMS1, CELF2, ATXN7, DIDO1, PRPF40A, SRSF11, CENPF, NPEPPS, PTPRE, ANTXR2, CRYBG3, KMT2E, TOPBP1, DYNC1LI2, POLK, ASPM, ZNF326, NIPBL, BRIP1, RC3H2, ZMYND8, POU2F2, IRAG2, FOXP1, PGGT1B, KLC1, ITCH, TENT4A, IQSEC1, SCAPER, BAHCC1, CNTRL, NUFIP2, DDB1, TIA1, ZFC3H1, HIPK1, USP16, TMX3, CASP8AP2, CDC73, MT-ND6, XRN1, SENP6, BLNK, USO1, GPATCH2L, IREB2, SHCBP1, SNX29, MAPKAPK2, CREBZF, DOCK10, PPP6R2, PTPN2, FLT3, PPP3CA, PPIP5K2, WDR70, FEZ2, ACAP2, PRP4K, ERO1B, PLCB1, ATF6B, ZFAT, TRAF3IP3, R3HDM1, MEF2A, SORL1, ZNF91, TUG1, CHD2, ARID4B, DOCK8, TPR, IGF2R, CEP128, CCAR1, HIP1, WDR74, INTS6L, AGO1, SYMPK, LCORL, MT-ND4L, ZNRF2, CNTLN, DMXL2, IL16, CENPC, P2RX1, IRF4, DPP8, NCOR1, CACNB4, EZH2, ODF2L, ATR, LHFPL2, INSR, PIK3AP1, RBL1, FBXO11, MYO9B, ATM, RBBP7, DIP2A, ATAD2B, EXOC4, ZNF791, PBX2, THOC2, MIS18BP1, BCL11A, MCM8, EIF4G3, ABHD18, AGO2, TACC1, NIN, USP33, YTHDC2, IL6ST, TRIP12, DAAM1, MACF1, OFD1, LRP8, PARVG, MDN1, RBM6, TBL1XR1, MTR, TRPS1, SLC7A6, AKAP13, SLC35E3, CDYL, MDFIC, ZNF721, CEP95, PTCH2, TMA16, NCKAP1L, DCLRE1C, SLC35A3, POGZ, KDM4C, ATP10A, TNPO1, TMEM107, NAIP, UBE2E2, DNAJC7, MKLN1, NCAPG2, GIGYF1, RUFY3, USP48, SAMHD1, USP9Y, IQGAP2, PHF3, UBN2, CUL3, NOP56, SETX, ZNF736, BCL2, ZNF652, KAT6B, THOC1, UPF2, ZDHHC17, SLC20A1, MAP4, IDS, PCMTD1, ZNF26, SHPRH, SMAD2, MTMR9, NCAPG, IPO9, UGCG, GTF2I, TEP1, ZMAT1, ANAPC5, HMBOX1, SLF2, MYO15B, PDXDC1, CPAP, MLLT10, TRIM33, NCOA7, EXOC6, HECTD4, ARID1B, SLC15A4, PTBP3, SMC4, APBB1IP, PLAC8, LRRFIP1, CENPE, RBM39, RRM2, USP15, HLTF, EIF4G2, ENOSF1, EHMT1, NSL1, RBM15, NSD1, APP, GTSE1, EIF5, USP1, PLXNC1, CERT1, NAA35, LPGAT1, DMTF1, RBM33, KNL1, SETD2, TTC14, ATXN2, TTF2, SH2D3C, ATP6V0A2, TGFBR2, LUC7L3, EDRF1, PDCD6IP, SRGAP2, STRADA, LARP4, CCDC88B, CHTF18, SRRM2, CLEC2D, CAND1, SULF2, SATB1, KHDC4, PUS7L, MCPH1, MEF2C, AFF1, PHIP, TMF1, SPPL2A, IKBKB, CERS6, ENTPD4, PNN, POLR2J3, RBM12B, RAP1GDS1, RNMT, NAGK, FOXN2, OGA, NPIPB5, ATAD2, TARBP1, CDK12, LIG1, ANKRD36, PPP4R3B, RESF1, YLPM1, MICAL1, BRI3BP, MARK3, BRAF, CASP2, CCNT2, ETV6, ZNF280D, GIGYF2, MEF2D, ADD1, MAPK8, NEMF, FAM133B, ADPGK, S100PBP, CNOT4, PI4KA, PRPF3, XRCC2, ARL17A, DIAPH3, BAZ1B, RAP1GAP2, C2CD5, SLC2A4RG, TTN, WSB1, SPEN, PIK3CG, ELP2, SMARCA2, SGK3, PPP6R3, PAG1, LRBA, ANKRD36C, ZDHHC21, CTDSPL2, ASPH, ALMS1, DOP1A, CCDC82, POLQ, KDM3A, BIRC6, FAM111A, TOP2A

Column: 41467_2024_47866_MOESM4_ESM.xlsx-27_-_MoDCsPrec-gene
Genes (590): MTDH, KMO, RPN2, MAGOHB, LGALS1, UFC1, IRF4, CHCHD7, TMA7, CIAO2B, ADGRG5, CCDC186, RPS29, RPS27L, RPS7, SMDT1, TUBA1B, COBLL1, RASD1, SNX9, SVIP, TMX1, ARF1, XRCC5, RAC2, NOL7, ATP5MG, IGLL1, APEX1, TMEM230, ALDH2, TPT1, CTSC, OAZ1, NUDT17, SEL1L3, LYSMD2, NUCB2, NDUFB1, PLD4, EVI2B, APBB1IP, KCTD5, PPIA, FERMT3, AREG, RPL24, EIF2S2, SEC61G, ATP5MC3, DUSP5, TOMM6, WDFY4, STX7, SH2B3, TCF4, ECHDC1, ATP5MJ, TPM3, TNFRSF21, RPL23A, PHB1, ARLN, PSMA1, BCL7A, HIP1, TNNI2, MAPKAPK2, RNASET2, HNRNPA1, DNAJA1, SSR3, RPL30, NDUFAB1, RPL5, ATP5MF, RPS17, COX6C, MYL6, TLR7, TM9SF2, RPS10, RPL22, NDUFB4, PFDN4, RPS21, NCF1, BCL11A, GRSF1, FAM107B, SCRN1, RPL6, ERCC1, NEDD8, ODC1, DEK, RPS25, RPL41, ZFAT, ST13, SPCS2, SSR1, PDIA6, OPN3, TOMM7, RBIS, SF3B6, NSA2, IRF8, TMED2, SMPD3, MGLL, JAML, B2M, MRPL33, PSMB10, HMGB1, NDUFA12, COXFA4, CD74, SNRPE, RPL26, FMNL3, POLR2L, SKA2, SUMO2, RPL10A, JCHAIN, RPS14, PTPN1, EIF3L, MYCBP, KIF11, DDAH2, FZD3, ARCN1, RBX1, H1-4, GGCT, FCER1A, GNB1, H1-5, TEX2, TMEM59, MRPS18C, MRPL20, RNASE6, HLA-DMA, UGCG, MESD, SETBP1, UQCRB, COMMD6, SRP19, NEGR1, CD2AP, BTF3, RGS2, ANAPC16, SELENOK, RPS28, COPZ1, NOP10, SERP1, TCEAL8, CD180, UCP2, CYSLTR1, RPL34, MRPL51, RPS6, RPL39, GGA2, LPXN, NAP1L1, ABHD15, SELENOS, TASL, RRBP1, RPL35A, HERPUD1, ATP5F1E, ATP10A, SFT2D1, MAN2B1, MRPL36, ATP6V0E1, LSP1, FAU, NPC1, COX7B, PTRHD1, IGFLR1, RPL27A, CACYBP, RPS11, PHACTR1, TCEA1, CALM1, FCHSD2, TBCA, IFT25, COX6A1, RPL9, NDUFC1, SNRPB2, RAB11FIP1, NDUFV2, CDK2AP2, SPCS3, PSMA7, HLA-DRB1, PSENEN, OST4, HYOU1, MKI67, CYBA, SNX3, MYL12A, RPL37A, DAAM1, CORO1C, CTSB, CTSZ, BRK1, SULF2, SINHCAF, FKBP3, DERL3, TMSB10, ESD, GNG5, GPATCH11, LSM3, CAP1, SH2D3C, LILRA4, HLA-B, AFF3, PDIA3, COX7C, RPL36A, RPL7, TOP1, PPP1R14B, MAP1A, THOC7, MYDGF, SSR4, DNASE1L3, EEF1B2, SYNC, RPL19, H3C2, TLN1, CARD11, HNRNPM, DNAJC3, LILRB4, TXNDC17, SSR2, DYNLL1, SEC61B, CCDC50, RPS27A, CPED1, NPC2, ENTPD7, ACTG1, NIN, GPR183, NDUFB6, RUNX2, MGST2, NDUFA7, CD68, HCST, CLCN5, EIF1AY, ZDHHC17, DCK, AP3S1, BAX, H1-2, AP1S2, PSMA4, SDK2, RPS26, SEM1, RPLP0, GNG7, PRKCB, SHD, SIGLEC6, P2RY14, RIOX2, H2AC20, HLA-DPB1, USF2, MCOLN2, IL18R1, KGD4, GNAS, PSME1, DBNL, DTX4, SNRPG, ATP6V1E1, GHITM, SMIM26, HS3ST1, CSF2RB, LMAN1, IRF2BP2, PTMS, PPM1K, DNAJC1, B4GALT1, RPS16, ZNRF2, CBX3, CNPY3, TMEM258, ATP5PO, PAIP2, SCN9A, RBM3, NDUFA1, YWHAE, HMGN1, C12orf75, LGMN, MEF2A, BZW1, ITGB7, SET, IFNAR1, LYN, SPATS2L, VEZF1, RPS4X, PACSIN1, APPL1, ATP5PD, RPS24, PEBP1, SYK, SAMHD1, NPM1, CYBB, SPIB, DNAJC15, C18orf32, FXYD5, SLC15A4, SELENOH, RPL14, DDT, UQCRQ, TGFBI, VIM, CRYBG3, HLA-DPA1, TRIM22, SERF2, HINT2, NMT1, TXN, RPLP2, VBP1, EID1, ALOX5AP, RPS13, HINT1, RPL13A, LARP7, TES, CPNE3, PIK3AP1, LSM5, HMGN3, PSMA2, UXT, RPL37, DDX5, LIME1, TRMT112, IDH3A, RPL36AL, NREP, CD164, ARPC1B, PCLAF, H3C4, CIB2, PSME2, RPS6KA4, SLC25A5, DBI, CETN3, NIBAN3, BLNK, PPIB, TRAPPC1, HMMR, RAB2A, CXXC5, RPS15A, EIF3H, ADAM19, RNF5, ARPC3, NDUFS4, ERLEC1, CYTH4, SNRPF, EAF2, TIMM8B, SLAMF7, UVRAG, PFKFB2, TRAM1, STT3A, HSP90B1, UBE2J1, TMEM14B, UBL5, ANP32A, COX5A, PTBP3, NUSAP1, MTPN, SKAP2, RPS20, IL16, ERN1, SEC11C, MTIF3, CYB561A3, OSBPL8, GABARAP, CD53, SH3KBP1, PARK7, UQCR10, PLAC8, DCPS, PREX1, MEF2C, COX7A2, CLEC4C, POMP, NDUFB3, RASSF2, DNAJC8, OSTC, RPLP1, GABARAPL2, RPL23, UBE2V1, RAP1GDS1, NACA, ATP5F1A, GTF3C6, CCT8, MDFIC, TXNDC5, SFT2D2, VAMP8, SUB1, CALM2, SH3BGRL, UBE2K, IL3RA, KRTCAP2, COX17, FAABTP, CHCHD2, HSBP1, MYL12B, CORO1A, NDUFA2, TUBB6, SMIM14, IRF7, MAGT1, COX16, FABP5, VEGFB, ST6GALNAC4, HLA-DRA, PLEK, NUDT22, RPS12, RPS15, ATP5PF, LAP3, COMMD8, ATP5MK, RPL10, CCDC69, SELENOF, HDAC9, FLNB, TPM2, FCER1G, CDKN2D, PTPRE, YWHAZ, GDI2, IQGAP2, HMGN2, RPL31, DPYSL2, CDYL, WASF1, MPEG1, CCR2, SCT, ATP5PB, COX6B1, TMT1A, TMCO1, RPL21, RPS23, TOP2A, TAGLN2, PYCARD, RPL38, DSTN, MANF, DAB2, DDOST, NUDT1, ATP5F1C, CAT, EPHB1, A1BG, PDIA4, ALCAM, CST3, ITM2C, RPS8, ERH, ZCRB1, SELL, H2AZ1, COPE, RPS3A, CANX, PTPRS, ROMO1, RPL27, ARPC5, RPS27, TMEM109, ERP29, GPR65, RAN, SPCS1, TP53I11, DYNLRB1, HIGD1A, COPB1, TMEM107, CIAO2A, LCP1, DAD1, GSN, UNC93B1, MZT2B, STMN1, POLR2K, DHRS7, TMED10, PARVG, POLB, NOPCHAP1, ACTR2, RPL28, CFL1, EEF1A1, GAPT, PLP2, HSPE1, APP, SRP14, NDUFC2, SCARB2, LDLRAD4
